Source: Rummagene, which extracts columns of genes from supplementary tables. Genes are given as human symbols even where the study used another organism, and not in the table's order.

Genes (10): ISL1, TBX4, ACTA2, WNT2, FGF10, NKX2-1, BMP4, OSR1, CPM, FOXF1
Column: elife-86105-fig3-data1.xlsx-Fig3-source1-Figure3D_qRT-PCR_analyses_of_lung_mesenchyme_and_epithelium_markers_in_time_course_of_directed_differentiation
Caption: qRT-PCR analyses of lung mesenchyme and epithelium markers in time course of directed differentiation

Paper: PMC10642968
